Paper: PMC12813124
Source: Rummagene, which extracts columns of genes from supplementary tables. Genes are given as human symbols even where the study used another organism, and not in the table's order.

Column: Table1.xls-筛选后DEGs-X
Genes (53): TMIGD1, CTSE, CEL, GPR15LG, CA9, SCNN1B, TNNC2, TNFSF9, GUCA2A, GRM8, EREG, SELENOP, CLCA4, ZG16, PLA2G12B, AQP8, NXPE4, HMGCS2, PLCB4, LEFTY1, MUC12, DPEP1, ISX, REG4, ADH1C, CEACAM7, CXCL14, VAV3, TNNT1, LYPD8, CHP2, KLK10, GNG4, CA1, NXPH4, QPRT, DUSP4, GUCA2B, PRAC1, UGT2A3, CA4, GJB5, MS4A12, FABP1, JCHAIN, SLC39A5, KRT20, TMEM236, SLC26A2, KRT23, SLC26A3, TRPM6, XPNPEP2
